Gene lists read by software from the paper's tables and supplementary files (Rummagene). Names were converted to human gene symbols, whatever the organism studied; row order is not kept.

Genes (14): FCGR2B TLL2 AVIL GRK5 CCDC88C RANBP6 CA5A ODAD4 MEIS3 SPMIP5 LPCAT2 IFFO2 ZFP92 ZNF678
Column: CAS-111-881-s005.docx-0-Table_S2_Expression_levels_of_up-regulated_genes_by_TRIM44_based_on_the_integrated_results_of_microarray_data_Fold_change
Caption: also explored upregulated genes by TRIM44 using the same microarray data (Figure S3, Table **S2**)  Click here for additional data file

Genes (11): EGR1 BCL2L14 SPATA31C1 ARRDC4 PDCD11 ZDBF2 FRK XRCC3 BHLHA9 CT55 CCL3
Column: CAS-111-881-s004.docx-0-Table_S1_Expression_levels_of_down-regulated_genes_by_TRIM44_based_on_the_integrated_results_of_microarray_data_Fold_change
Caption: cells revealed 12 candidate genes that were potentially downregulated by TRIM44 (Figure 3A, Table **S1**)  Click here for additional data file

Paper: PMC7060480
